Paper: PMC5854662
Gene lists read by software from the paper's tables and supplementary files (Rummagene). Names were converted to human gene symbols, whatever the organism studied; row order is not kept.

Column: table_1.docx-1-Gene
Caption: Click here for additional data file
Genes (9): FAS, DGAT2, SCD, DGAT1, PLIN1, PNPLA2, MGLL, IL6, LIPE
